Source: Rummagene, which extracts columns of genes from supplementary tables. Genes are given as human symbols even where the study used another organism, and not in the table's order.

Genes (19): MTRR, ESR1, NFAT5, GH1, SPEN, SIRT5, DLK1, LRP5, CYP19A1, IGFBP5, ESR2, VDR, PAX7, MTHFD1, RTL1, CAPN3, IGFBP2, MTHFS, ACVR2B
Column: v1.xml-Table_2-Unnamed_2

Paper: PMC4911281
